Paper: PMC8569326
Source: Rummagene, which extracts columns of genes from supplementary tables. Genes are given as human symbols even where the study used another organism, and not in the table's order.

Column: mmc2.xls-Sheet1-Potential_TFs_in_Cistrosome
Caption: Multimedia component 2
Genes (60): ZNF263 SMC1A FLI1 H2AZ1 SIRT1 CTNNB1 BRD4 E2F6 TCF12 MAX SMARCA4 SRF GATA2 KLF9 TP63 AR ZBTB8A FOXA1 TRIM24 ERG USF1 RUNX1 OTX2 ZNF322 MYH11 GATA6 TCF7L2 MYC TRIM25 TP53 INO80 JARID2 KDM2B ICE1 POLR2A POU2F2 RCOR1 YY1 CNOT3 CTCF TRIM28 TCF7L1 NR2F1 CBFB ZNF180 STAG1 POLR3D RAD21 BCL6 SPI1 SNAI2 MYCN SUMO2 NRF1 TEAD4 SMC3 STAT4 SPIB SAP30 EBF3

Column: mmc2.xls-Sheet1-TFs_correlated_with_KIF26B_in_TCGA-UPS_MFS
Caption: Multimedia component 2
Genes (15): RUNX1 TEAD4 POLR3D POLR2A SNAI2 CBFB YY1 SRF JARID2 E2F6 TCF12 CTNNB1 BRD4 ZBTB8A RAD21

Column: mmc2.xls-Sheet1-TFs_correlated_with_KIF26B_in_TCGA-Basal-like_BC
Caption: Multimedia component 2
Genes (28): SIRT1 POLR2A KLF9 NRF1 ZNF322 NR2F1 EBF3 ERG RCOR1 SNAI2 CTNNB1 STAG1 INO80 ZNF180 FLI1 BCL6 ICE1 SMC1A GATA6 MYH11 RAD21 ZNF263 SRF RUNX1 CBFB TCF12 TRIM25 MYCN
